Paper: PMC11505124
Source: Rummagene, which extracts columns of genes from supplementary tables. Genes are given as human symbols even where the study used another organism, and not in the table's order.

Column: biology-13-00791.nxml-Table_1-Item; biology-13-00791.nxml-Table_4-Items
Genes (6): F11, F2, ATP5PF, F10, F8, F3
